Paper: PMC10851553
Gene lists read by software from the paper's tables and supplementary files (Rummagene). Names were converted to human gene symbols, whatever the organism studied; row order is not kept.

Column: 12889_2024_17876_MOESM1_ESM.pdf-1-S11
Genes (8): RPS18, RPS19, RPS16, RPS15, RPS21, RPS13, RPS20, RPS17
